Paper: PMC9139180
Source: Rummagene, which extracts columns of genes from supplementary tables. Genes are given as human symbols even where the study used another organism, and not in the table's order.

Column: cancers-14-02376.nxml--Gene_Name
Caption: 10−5, 9.39 × 10−54, 5.04 × 10−54, 1.19 × 10−71, and 1.66 × 10−18; **Table 4**  Meta-analysis of association estimates with previous candidate gene association studies according to a log-additive model of inheritanceGene_SNPADAM30ADAMTS9ADCY5ADRA2AARAPICDC123CDKAL1CDKN2A-2BCOL5A1CRY2DCDEXT2FADS1FAM148BFLJ39370FTOG6PC2GCKGCKRHHEXHMGA2HNF1AHNF1BIGF1IGF2BP2IL13IRS1JAZF1KCNJ11KCNQ1KCNQ1OT1LTAMADDMCR4MTNR1BNOTCH2PKN2PPARGPRC1PROX1RBMS1SLC2A2SLC30A8TCF7L2THADATP53INP1TSPAN8VEGFAWFS1
Genes (41): ADAM30, ADAMTS9, ADCY5, ADRA2A, C2CD4B, CDC123, CDKAL1, COL5A1, CRY2, DCD, EXT2, FADS1, FTO, G6PC2, GCK, GCKR, HHEX, HMGA2, IGF1, IGF2BP2, IL13, IRS1, JAZF1, KCNJ11, KCNQ1, LTA, MADD, MTNR1B, NOTCH2, PKN2, PPARG, PRC1, PROX1, RBMS1, SLC2A2, SLC30A8, TCF7L2, THADA, TP53INP1, VEGFA, WFS1
